Paper: PMC6128383
Source: Rummagene, which extracts columns of genes from supplementary tables. Genes are given as human symbols even where the study used another organism, and not in the table's order.

Column: CG-19-444.nxml--Unnamed_0
Caption: **3**  Somatic alterations in periampullary adenocarcinomaKRASBRAFPIK3CAMETEGFR/HER1/ERBB1NRAS
Genes (5): BRAF, KRAS, MET, NRAS, PIK3CA
